Paper: PMC6607209
Gene lists read by software from the paper's tables and supplementary files (Rummagene). Names were converted to human gene symbols, whatever the organism studied; row order is not kept.

Column: cmar-11-5785.nxml--Gene_name
Caption: vs B but not in C vs D were inversely correlated with promoter methylation (**Table 3**)  Combined analysis of differentially expressed genes and regional differential methylationA2MAGMATAKAP2ANKRD34CANO9AURKBB4GALT7BTBD2CAV3CD5CHRNECRYABCTDSPLDCDC2BDDR2DNASE2DRD5FAM83GFCGRTFXYD1FXYD6G0S2GPR55GPX3HNF4AIBSPIER2IKBKEINMTITIH2LRRC56LTAMACROD1MAPRE3MT1AMYO1CNEFLNFKBIEOLFML1OPTCPCDHB4PMP22PYDC1RCC1RGS14RHOVRIPK3RPAP2SALL3SCRN2SEPT10SLC35B2SLIT2SOX5SPINT1SPON1STOML3STX12SYTL3TNFTRIM31ZNF578
Genes (62): ANO9, PCDHB4, ZNF578, SPON1, PMP22, LRRC56, FXYD1, PYDC1, IKBKE, B4GALT7, IER2, MAPRE3, ITIH2, DRD5, OPTC, RIPK3, SYTL3, SALL3, FCGRT, RHOV, SCRN2, RCC1, FXYD6, ANKRD34C, RGS14, STOML3, INMT, SOX5, TRIM31, DNASE2, DDR2, PALM2AKAP2, SLC35B2, STX12, BTBD2, SPINT1, MACROD1, DCDC2B, G0S2, CD5, CAV3, SLIT2, OLFML1, MT1A, GPX3, A2M, CHRNE, AURKB, GPR55, SEPTIN10, RPAP2, LTA, IBSP, TNF, AGMAT, CRYAB, CTDSPL, MYO1C, NEFL, HNF4A, NFKBIE, SACK1G
